Paper: PMC11793774 (part 2 of 25)
Gene lists read by software from the paper's tables and supplementary files (Rummagene). Names were converted to human gene symbols, whatever the organism studied; row order is not kept.

Column: ppat.1012456.s002.xlsx-Epithelial_2dpi-Unnamed_0
Genes (329): LRRC46, OAS1, PLA1A, OAS2, MED31, SLPI, APOE, CCL18, SPMIP1, ZFP36, XRN1, TNFSF10, CLCA1, WLS, PSMA2, WFDC2, SLCO1A2, DHCR24, LRRC23, CIB3, ISG15, PSCA, DHX58, KDR, SFPQ, TRIM38, IFI27, RNF114, ZPR1, AUTS2, NOS1AP, MX1, PTRH1, CADM1, APOL6, PTPN12, NAMPT, SPG11, DYNLRB2, CCNDBP1, ZNF493, ARRB2, FHAD1, MORN3, RFC1, PPP1R1A, ANPEP, PTPRG, IFT25, SNX32, OAS3, LGALS3BP, INSR, TOP1MT, SAMD4B, STYXL1, PIGR, RMND1, KIF9, STK16, KTN1, NGRN, CETN2, MOV10, SMYD3, GALNT6, SND1, MICB, RNASEH2A, PRKAB1, IDO1, CCDC30, DNAAF11, BEND5, CACHD1, SPAG8, AGR2, NICOL1, C3, XBP1, CLN6, CKB, MLPH, PTPRJ, BST2, FOXJ1, CAB39, SPATS2L, PDLIM3, SCGB1A1, PLCB4, ERN2, CADPS2, ARL3, EPAS1, LBH, GMDS, CFAP144, AKR1B10, CFP, HERC6, IFI44L, MDK, ANGEL1, LPP, SSH2, TRPV4, SIVA1, SAMD12, CFAP298, DRAM1, CTXN1, PHF11, H2AC6, IRF7, TRIM25, RHOV, ST14, ADGRF1, FAM216B, STRN, GRK5, PIH1D2, PLAAT4, PCID2, LIPA, SOAT2, SERPINB11, MOCOS, NMI, BRD2, B9D1, NHERF1, PCGF5, AK2, SCGB3A1, TFG, MUC1, SSBP4, RFX2, CAMP, CERKL, CFAP299, KIF13B, MX2, BTG4, CXCL17, BCAM, ABCF1, CIMAP3, LYPD2, RNF167, IRAK3, CYP27A1, EIF2AK2, CHL1, IL7R, PLA2G4C, CRYZ, ODF2L, PCSK5, PPP1R12A, SF3B6, RSPH9, NOC3L, RNF213, PIERCE1, IFT57, EIF4G2, ATXN7, DPYD, FAM3D, DYNLT4, ERICH2, CTSS, NIBAN1, RABGAP1L, FNDC3B, FCN3, CLDN3, MACF1, PI4K2B, VAV3, EXT1, ITGB4, ZC3H10, CTNNBL1, IGFBP5, IFIT3, AQP3, GBP3, SERPING1, STXBP6, PARP14, CFAP57, SPEF2, ADAM28, VMAC, MUC5B, NFU1, STARD10, PPP1CC, DNALI1, GRK3, ROPN1L, ZDHHC14, ANKRD65, CRY2, S100P, COL21A1, WDR54, SMARCA4, LGALS3, TIA1, DYNLT3, NFKB1, GFRA3, RARRES1, NSRP1, DDX3X, ILRUN, ARL2BP, DNAL4, ECRG4, CD59, ALPK1, NXPE3, H1-10, TARS1, GOLGA2, MCM8, SNX13, SRP54, TPPP3, LRRC36, GPX4, LCA5L, MORN5, MAP3K4, SP140, LCN2, ATG3, TMA7, KCNMA1, RIGI, DNAH2, OSCP1, SEC24D, CFAP44, CRIP1, PALLD, SMG6, CST6, IFT38, MGLL, NANS, CXCL11, NR3C2, POLR2I, ZNF622, FLCN, MTDH, ARHGEF12, KLF4, SARS1, GSN, BPIFB1, HYDIN, SSBP2, LEO1, DENND4C, PML, SERTAD1, MTF2, HERC5, IL13RA1, THBS3, MRPS34, RPIA, TFF3, CFAP161, UQCRC1, TRANK1, CYP4B1, ANKRD31, SOCS1, C1S, IFIT2, NOTCH2, ODAD2, NEK1, SFTPA1, CCL2, LYN, ENTREP2, IFIT1, HIF1AN, KDM3A, OASL, TBC1D19, HP, EPSTI1, SPAG16, SAMD4A, RSAD2, METRN, SNRNP70, SPATA17, ETFA, AHI1, SPACA9, COBLL1, EFTUD2, SCD, DHX29, STK3, CXCL3, FZD6, CREB3L1, SCN2A, NHS, SNTN, IFI35, CCDC191, C1GALT1, DYDC2, BSCL2, DDX60, STXBP2

Column: ppat.1012456.s002.xlsx-Epithelial_NX-Unnamed_0
Genes (607): SLC35A1, GALE, ALDH3B1, ZSCAN18, PRSS23, KIAA0232, FLACC1, CFAP57, CFAP221, SCD, DYDC2, IGFBP5, MLPH, ANKFN1, MAML2, ZER1, DNAI7, EFCAB6, COL21A1, STOX1, CFAP73, PPIA, LYZ, CDH26, CFAP54, PKIG, DNAI4, FUT5, ARNT, FBXL20, SERBP1, SCGB3A1, WDR19, PARD3B, CFAP43, KLHL13, CFAP157, PRKAR2A, SLC39A8, SSBP4, DYNC2I2, DRC8, C11orf97, CIMAP1B, LKAAEAR1, BPNT1, DNAI2, IFT172, FHIT, CCDC60, SCGB1A1, LSR, CEP112, CCDC78, TCIM, TEKT1, KLHL32, IFT43, CUEDC1, DRC12, NKAIN2, CIB3, MIPOL1, ADSS2, SPATA6L, RGS3, LHB, GREM1, SLC44A4, IFI30, GRN, VWA3B, DNAAF11, GRK5, DYNLT4, LRGUK, SUN2, EEF2K, LRRC71, GLRX, ZFPM1, MATN2, SPAG1, VAMP8, DYNLRB2, CIMAP3, TTC16, NOTCH2, ULK4, ALDH3A1, MYO1E, KAZN, DYNC2I1, SLC9A4, MPP7, SYAP1, KLF6, NICOL1, FGFR2, FBXL13, C2CD3, PHF5A, DYNC2H1, ARHGAP42, PCM1, FCN3, MDK, CST6, WDR38, FOXJ1, TNRC6B, LBH, CEACAM5, FUOM, VSIR, DNAL1, AGPAT3, ICAM1, FBXL2, ANKRD42, LRRC26, TTC34, UBXN11, CXCL17, ARMC2, IPO13, EFHC2, VNN2, TTBK2, COL4A5, DNAJB13, NDUFAB1, ADGRF1, TRAP1, PC, GABRG3, GSN, REV3L, LRRC49, ABI2, C1QB, JAZF1, PPP6R1, MORN5, NPC2, IVNS1ABP, CFAP65, TCTN1, SPATA18, TPPP, NME2, SCIN, PDZK1IP1, RSPH1, ZNF33B, SFTPA1, GATAD1, CETN2, SPAG6, FAM13A, CEP83, DNAH9, DPP4, EFNA5, NCOA7, FYB2, CCDC30, TMEM212, BEND5, SYN2, NAXE, MYCBP2, HEMK2, EIF4EBP1, CREB3L1, CFAP299, CCDC138, EEF1B2, CFAP144, DNAH6, PCSK5, AKAP14, CFAP298, ELL2, PLAAT3, MAP3K19, PSCA, TNIK, PHLDA2, NPHP1, SAMD15, WDFY2, PIH1D2, ZMYND10, TEAD1, NME5, FAM184A, BLVRA, SPATA6, RACK1, CFAP46, PACRG, TFF3, RIBC2, CP, IQSEC1, TEX9, CERKL, KIFAP3, MAPRE3, SPNS2, AHI1, DNAI3, DHRS7, SNX29, DNAH3, AZGP1, CCDC66, INTU, PPIL6, CSPP1, DLEC1, MLF1, CSF3R, GPRC5A, SPAG17, KDM1B, ISYNA1, CCDC39, ASCC1, LRRC46, IQCK, CRACD, QSOX1, CDK2AP2, RUVBL1, PIGR, NARS1, RFX2, NUDC, RP1, MORN2, APOC1, KANSL1L, EFCAB10, FAM161A, ABCA2, NEK5, RFX3, PLCH1, ZDHHC1, RABL2B, UGT2A1, WWOX, ROPN1L, FAM3D, TTC29, ANO1, MCAT, VMAC, SPATS2L, RIIAD1, SNTN, TXNDC17, LRRC23, PRSS36, ISG20, AQP5, AK1, TIPE1, BRI3, FAIM, NAPSA, KMO, RNASEH2A, PPIB, ANKMY1, AGR2, ECT2L, RAMP1, SERPINE2, FHAD1, GALM, FAM81A, RSPH9, GNAQ, CCDC91, CABCOCO1, CLXN, DPCD, ARFIP1, CFAP61, SERPINB11, IFT27, KLHDC9, NOS2, SYNGAP1, TNFRSF19, CDS1, TEKT2, PXK, OSCP1, B4GALNT3, ATP2C1, TTLL5, PCNX4, ARL3, CSRNP1, METRN, PI3, CDC14A, IFT38, PRDX3, ANPEP, PLA1A, SPA17, SREK1, CTXN1, CNOT6L, DALRD3, ITGB4, RNASE4, SFTPB, CD46, SHANK2, SPMIP1, TMEM147, DNAAF6, TMEM67, SPEF2, PLBD1, PHB1, EFHB, LDLRAD4, NXPE3, CCDC181, SAR1A, ATP2C2, GSTM4, TSNAXIP1, PLA2G1B, DTHD1, ENKUR, KREMEN1, TRAK1, CFAP52, LIMCH1, ATF3, TCF20, ANKZF1, TSPAN6, HP, TEKT4, PDLIM3, EFCAB11, C3, CFAP300, CCDC180, WDPCP, MNS1, SLC25A36, PBX1, WNK1, NME9, ODAD2, WFDC2, SDCCAG8, NWD1, IK, ATXN1, IFI27, MARCHF10, CLDN8, HERPUD1, DNAH2, SLAIN2, ADGB, ST6GALNAC2, DNAAF19, ZNF19, KIF27, CATIP, CFAP126, TSGA10, AK9, DNAH10, AKAP9, MBD1, DRC3, CNNM2, SPATA17, TSPAN2, RPGRIP1L, TWF1, IFT57, NUDT9, PPP1R42, TRIP11, PRR29, CFAP58, BBS4, DRC4, PIERCE1, MGLL, WDR93, NME7, TMED4, IRS2, CFAP276, CD151, S100P, PRKAR2B, GAS7, CCDC146, PHTF1, DMD, RPAP3, CFAP70, DNAH1, CFAP45, WRAP53, FCER1G, SPACA9, EIF4G3, TMEM231, KATNAL2, MAK, STMN1, ARMC3, SPNS3, LYPD2, FAM216B, MDH1B, CFAP77, CFL1, TTC21A, DNAH5, DYNC2LI1, ZFTRAF1, DNAI1, CFAP44, TMEM232, TTC6, DNAH12, CFAP161, CNTRL, MBOAT2, BSCL2, ODAD3, SOX4, MYCBPAP, CCP110, SERTAD1, PIR, DHX16, IFT54, CCDC33, RASAL2, HNRNPH2, CTSH, JHY, TPPP3, RHPN1, TMED3, ABITRAM, IFT22, NEK1, SFTPD, SERPINA3, SELENOI, ACER3, SYT5, IQCE, RGS22, ERICH2, CELF2, ANKRD26, XBP1, SPAG8, SERPINB6, AK7, ENPP5, ZNF595, ANKRD65, IFT80, VWA3A, CAPSL, IFRD1, CD63, UFC1, THOP1, SPAG16, NFYB, ANKRD54, FANK1, WLS, PLTP, HSPH1, CFAP69, RSPH14, ANKRD31, MAP3K4, CLCA1, NSUN7, LRRIQ1, EHF, KIF6, ZBBX, TMSB10, MS4A8, IFT52, STARD10, PPP1R1A, S100A9, B9D1, RETREG1, CFAP100, TMC4, PSME2, ARHGAP26, IFT88, MIPEP, ODAD4, RNF32, SORBS2, CCDC81, DIXDC1, EFHC1, CIBAR2, TRIM37, HMG20B, MCU, SMIM14, COMMD6, BPIFB1, MMS22L, CYCS, MUC1, ARID5B, SYNE2, AHNAK, IFT25, CRYZ, NCK1, GFRA3, HECTD1, RIBC1, DRC9, SMYD3, KIF9, TJP3, SLC16A11, SFTA2, DNAAF4, BBOF1, SSR2, CEP126, DNAH7, CFAP210, SYNE1, MRLN, F3, PPP4R3B, DNAAF1, TOGARAM2, SLC51A, HEATR9, DIDO1, SLC22A4, NBEA, FRMPD2, SOAT1, EVI5, MOK, TOGARAM1, KRT23, KIAA2012, CDK14, DRC11, DDIT4, SCNN1B, FZD6, MED25, CFAP91, NT5DC1, UBAC2, ANKRD66, CKB, AK8, LCA5, ALMS1, MAPK15, HACD4, TRMT9B, DNALI1, HYDIN, IFT56, RARRES1, CHIT1, EPAS1, DPEP2, PCDH7, PSMB1, MUC5B, STPG1, IFT140, CC2D2A

Column: ppat.1012456.s002.xlsx-Macrophages_and_Monocytes_2dpi-Unnamed_0
Genes (133): MARCO, EIF2AK2, FMNL2, UNC93B1, STAT1, RARRES1, SYN2, TNFSF13B, SAMD9L, OASL, NIBAN1, NEIL2, PI4K2B, SLC25A37, GM2A, IFIT2, RAB44, SP100, IFIT1, SAMD9, SERPINE1, RTCB, CMPK2, APOBEC3H, CSF3R, AP1S2, SASH1, SLFN5, APOBEC3A, PSMB8, IL1RN, APOL2, LGALS3BP, UBE2L6, OAS3, APOL6, IFIT5, XAF1, MX1, EPSTI1, STX11, ADAMDEC1, CCL2, HERC6, DHX58, CPVL, RIGI, CD52, SCIMP, ACP5, ISG15, SDC3, ZNFX1, IFIT3, CGAS, IRF7, IRF1, SLAMF9, BST2, CD69, PSMB10, SPATS2L, CD36, HERC5, IFI44L, NSA2, CD14, OAS1, IGFBP4, CPM, APOBEC3D, PLAAT3, NAPA, SLC38A5, PLA2G4C, TRIM5, KCNH7, IDO1, CELA2B, STAT2, CCL8, IFI6, DDX60, HSH2D, CD38, RSAD2, ADAR, PSMB9, PARP14, SERPING1, RNF213, PSME2, TNFSF10, MT2A, LAP3, DNASE2B, CXCL10, STAP1, S100P, TMEM123, GIMAP4, ISG20, CDA, SRGAP2, SIGLEC1, NAGK, PLP2, SAMD4A, NMI, SP110, PIK3AP1, OAS2, GBP3, NCOA7, DNPEP, PLAAT4, RABGAP1L, XRN1, DSE, S100A4, NT5C3A, IFI27, PLAC8, PML, IFI35, IFI44, PLTP, MX2, DENND1B, DYNLT1, DDX60L, CIMAP1B, CXCL11

Column: ppat.1012456.s002.xlsx-Macrophages_and_Monocytes_NX-Unnamed_0
Genes (26): MX2, FOLR2, EPSTI1, CYP3A5, IFI27, IRF1, PLAAT3, CEACAM5, LY86, RARRES1, CCL4L1, CCL3, IFIT2, IER3, ISG15, MX1, MARCO, APOL2, CCL18, CHIT1, ANPEP, APOL6, CXCL10, TREM2, IFI6, GBP3

Column: ppat.1012456.s002.xlsx-Mast_2dpi-Unnamed_0
Genes (455): MOV10, DDX18, R3HDM2, TRAK1, PDLIM5, SGIP1, MGRN1, SF3A1, NFATC2, FAM120AOS, SHISA6, ECM1, PRELID3B, CLASP1, ATP8A1, HNRNPDL, WWC3, IFT80, SNX14, GORASP1, LCP2, LAP3, PSMD4, RSRP1, MLF2, TMEM164, PUM2, RABL6, IFIT5, UNC93B1, FBXW7, JMJD1C, LGALS3BP, IQGAP2, CLTC, PNMA1, PML, TRIM14, STRBP, EWSR1, OASL, FCGR2B, SUFU, TMEM238, RGS12, RARA, OARD1, SLC35F1, GNG5, STAT1, IFI35, SP140, PTPN9, CORO1A, DTX3L, PSENEN, PRKCA, FGGY, APOBEC3H, IFIT2, LRATD1, DAZAP2, PGAP4, MGAT5, PTGS1, TRIM22, IL2RG, PAQR5, EIF2AK2, PRKAG2, HEXB, MED17, STAU2, OGFR, NTRK1, SCARA3, COPS7A, UBE2L6, DPP7, FCGR1A, ZFYVE28, NFATC1, CYTH3, NIN, ASAH1, SNRPE, KAZN, PEBP1, CHRM3, NMB, NCOA1, IARS2, ADGRE2, LPCAT2, PDE7B, PNPLA7, PLXDC2, ARF1, RFX3, ITPR2, PHACTR2, PHF11, DDX24, EIF5, EXOC4, CD69, NIBAN2, ANO1, SERINC1, TOGARAM1, CUL4A, CNBP, PSAP, PTPN7, RHEX, COG3, MTSS1, CDH23, STK24, ATRNL1, SFT2D1, FGFR1, TMEM70, TDRD7, HPS4, RSAD2, C3AR1, PSMF1, OAS2, ENPP3, ALPK2, CHD9, LDB2, TRIM5, NUCLEOLIN, CASP1, IFI30, CD48, IFI16, GSTT2B, RAI14, EED, RUNX1, DOK7, OAS3, FAM120A, PTK2, TCTN2, PSMA3, USP34, ZNFX1, MLLT10, MCTP1, XAF1, HERC5, MSI2, CWC15, GSG1L, SRRM2, ZBTB20, GNB1, ANKRD24, IRF7, RAB14, TOMM20, CD38, PSMB9, OAS1, CRIP2, CTSC, CNOT3, CD22, ADCY3, CCDC69, MIIP, CITED1, LARP4B, S100A4, SH2B3, MAML3, RARS2, FLNB, KIT, IL15RA, GBP3, EVPL, MT2A, PIAS1, CHCHD6, SMARCA5, TMEM212, CASP12, TESC, LAIR1, ABCC1, UQCRC1, SMARCA2, MX1, FTO, IKZF3, CHMP5, TRIO, RHOBTB3, ARHGEF12, ADAR, VPS26A, EPS15, PSMB8, HTT, MEIS2, RAD51B, PTK2B, UGGT2, DENND4C, ZNF407, CMPK2, MANBA, LDLRAD4, HSH2D, NT5C3A, MACF1, TDRD3, ZNF24, MARS1, MAST2, IL2RA, HMGB1, LYZ, MROH1, RNF213, PFDN2, DLC1, DENND4A, TMBIM1, TNRC6B, EPSTI1, PARP14, HERC6, AARS1, MET, GLS, FOS, SSBP4, TMEM216, GNB4, VMA22, HERC1, BBLN, NRP1, FBXW11, GM2A, OLA1, NCOA7, IL4R, ZMYND8, ZNF736, DUSP1, SLC24A3, PTPRB, SPAG9, GNG11, PDE3B, GMFG, RIGI, SLFN5, VMO1, DDX60, CD52, PLXNC1, ATP8B4, B2M, EIF2AK4, VAPA, CREB3L2, ZNF521, IFIT3, PLAAT4, NMS, TPSD1, ZC3HAV1, PSMA5, CIMAP1B, NFAT5, CHST11, TREX1, LRRC8D, FAM193A, MX2, SHFL, ZBP1, ZNF609, ERH, TCF20, PABPC1, GLRX, DPH6, PARK7, RERE, SP110, TET3, BAZ2A, SAMD9L, BABAM2, SYNRG, NICOL1, RDX, PLSCR1, PITPNM2, TMEM123, ASIC2, FAF1, BAZ2B, IRF9, BRI3, MRFAP1, PARP9, FANCL, SP100, PCNX4, ADRB2, ARHGAP18, HS3ST1, ECE1, BST2, SLC1A4, PDLIM1, CBFA2T3, ITGA9, TBC1D5, SRP9, NSF, ISG20, AOPEP, HPGD, SMNDC1, RAPGEF2, PKIG, CCNY, ZFPM2, DNAJB1, PPIL4, RIPOR2, SRI, JAK1, FTH1, SHISA5, TPPP3, MAP4, CLEC2B, MEMO1, LMNA, SLC2A3, AKAP9, GSK3B, GNAL, ATXN1, ARHGAP6, VAMP8, IL33R, ZHX3, FCER1A, MAX, IFI44L, NUB1, MIEF1, PHF1, ASRGL1, DDAH2, SPATS2L, IFI27, DEK, CD300C, H1-3, IFI44, HELZ2, CCDC6, FCHSD2, SORBS1, PPP1R12A, TSPO, AP3B1, APOL2, KCNH7, UBE2D3, DYNLT1, CLEC16A, PSMB10, SMIM29, CMIP, HS3ST5, EFHD2, PARP12, SFRP4, DHX58, TMEM176B, IFI6, TPT1, TUT4, PFDN5, PTGER3, ISG15, CFD, HTRA2, DDX60L, CPEB4, TMCO1, MORF4L1, SSR2, FUOM, FKBP5, XYLT1, ATM, CD59, ATG3, NAPA, ST8SIA1, CXCL10, VTI1A, SOS2, STAT2, ALCAM, DENND1B, CNOT7, MALT1, ATF6B, TRA2B, SERINC5, NXPE3, SKI, UBR3, TOR1AIP1, TAF15, APOL6, WDR59, LAPTM4A, PPFIA1, ZNHIT1, PFN1, IFIT1, EXT1, MSANTD2, TULP4, CDK4, RNF38, ST3GAL3, TIMP1, PLCL1, DHX36, TNS3, AAK1, SYF2, APOBEC3D, ZFHX3, SYNE3, ASCC3

Column: ppat.1012456.s002.xlsx-Mast_NX-Unnamed_0
Genes (600): LEO1, FOS, CPEB4, EMG1, CDK13, FABP4, PCM1, APOBR, PAFAH1B2, ATXN7, CCL18, RGS1, BCAT1, XRCC6, ERGIC2, ASB8, CWC25, IL4R, TRERF1, ADIPOR2, CHD6, TRPM6, MRPL37, CLIP2, ANKRD33B, GPR65, SRP68, CASK, HINT1, SEPTIN2, DHRS2, PER3, MBNL2, SCARA3, METTL17, RBBP7, SPART, DOCK5, SUCLG1, ACSL3, MTMR12, CUL7, PLEKHF2, UBXN7, MCUR1, BEX4, MICB, TNFRSF10A, RFTN1, TOGARAM1, RAP1GAP2, PNKD, PLCL2, VPS54, SMARCA1, H1-2, SPECC1, PLCB2, TTC23L, SCIN, CTSC, ANKRD12, NKAIN2, MGAT4A, SEC61B, PCF11, SLC11A2, ITGA4, CUL9, SMARCC2, CYTH3, MAPK9, MT1E, MRNIP, TANGO6, SIK3, LIF, SNU13, CLK4, HNRNPM, PLEKHB2, NFKB1, SHISA6, MORF4L1, HSPD1, EMILIN2, BTG1, FAR2, CWC15, ZNF43, NIBAN1, ATP5F1B, HGSNAT, CDC37, BORCS7, TIA1, LIN54, CYBRD1, HEATR5A, GADD45GIP1, SGMS1, DYNC1I2, TNFRSF21, FBXO25, ANKS1A, PPP2R1A, CD83, ANXA3, BASP1, SNRPN, DCAF11, ARL15, FAM111A, AP4E1, AARS1, TAOK3, FAM32A, PRPF40A, IARS1, TMEM176B, BCL2L2-PABPN1, IVNS1ABP, RYK, SLC30A9, VCL, HEXIM1, INTS10, HINT2, RIGI, ZDHHC14, SLC9D1, SMCO4, HPGDS, TINF2, PDE3A, MINDY2, NENF, REL, SHFL, IRF2, YJEFN3, BRCC3, GABARAP, CD320, DHX58, CHN2, IL5RA, LRRC8C, IQGAP1, MTCL1, GOLGA4, MECP2, MPZL1, RCSD1, OSBPL9, GOLGB1, FCER1A, SUPT16H, NLRC5, CNNM4, XRN1, HDLBP, CANX, GALNT2, GPALPP1, CFD, USO1, AMBRA1, GBF1, SFXN4, HDAC5, AGO3, GNAQ, LAX1, CD274, BCAP31, SPI1, GTF3C1, TFAP4, TAOK1, SLC8A1, PAFAH2, PEX16, CTCF, ACVR1, ANXA4, NFKBIA, FAM177A1, BCL2, IL13, DYNC2I1, SIMC1, FSTL4, TCN2, PRP4K, HS3ST1, LRIF1, GSTK1, FASTKD2, ADD1, GATAD1, TTLL5, ERH, RTL8C, CLEC16A, BRD2, DDX24, TRIB2, RSBN1L, PSMB2, NIN, MDM4, LRRC41, ATP8B4, PACC1, PIK3C3, KDM3B, SRSF1, RALB, GADD45B, ADSS2, DCTN4, FKBP5, RNF149, RO60, GOLT1B, ILF3, RAPGEF2, GPS2, ARHGDIA, FOSL2, CEPT1, SLC12A6, MEMO1, LNPEP, NASP, OSTF1, SLC50A1, GHITM, MBD5, CTDSP2, MIER2, HSD17B4, DENND1B, ARID5B, PHACTR2, RBM5, DLG1, ATP13A1, BIRC3, RBPMS, ROMO1, LCORL, DGUOK, DCP2, TUBB6, PLEKHO2, ZNF93, SEC22C, IFT25, CCDC6, DENR, CEP192, JOSD1, MFF, TXNDC9, SETD2, NCALD, FOXN3, IFI6, SNRPB2, FHIT, MTCH1, PGM1, TAPBP, SYN2, ACO2, KIF25, LBH, MAGED2, CAST, PPP5C, CDK17, SARS1, DBT, LPAR1, CRYBG1, GPHN, SLC39A4, AHCYL2, CRTAP, HERC4, KDM5A, TNS1, PKIB, ICAM1, CHKA, EIF3E, SP140, GMPS, NFAT5, TLCD4, CEP162, RAP1A, VPS29, FAM204A, VMO1, RASA3, GNA12, PIK3R1, EIF2S2, PTPN11, ROBO2, TNRC18, TMEM87B, MYH9, PITPNB, TOX, UBR3, UBE2G1, NUCKS1, BMAL1, PIK3CB, ZNF700, SELENOK, TAF9, IRF1, FABP5, FRS2, KIDINS220, EZR, GNL1, PKN1, MAPK1, ZFPM2, FBXO42, KDELR1, TNS3, IFI27L2, WDR91, SFMBT2, ZNF830, RCAN2, TCEAL4, MGRN1, LMO4, MYO5A, CD37, PPP1R15A, GNPDA2, PLD3, CHD8, SGIP1, ADAR, VAV3, SEMA4A, TARS1, YBX3, HADHA, COX7B, PAQR5, POLR1H, NAXD, NFKBID, CANT1, SATB1, CMAS, PBX3, EIF1AD, NONO, STK39, NELL1, CTTNBP2NL, BRAF, MAVS, ATP6V0A1, PPM1B, MED8, ITGB1BP1, GRAMD1A, TIGAR, TXNIP, STXBP2, PSMD3, RGL1, ZDHHC17, PTGS2, EPS15, DENND4A, CSDE1, ITK, TRAF1, RABGEF1, RGS13, PNPLA7, COPA, CCL5, WASL, RECQL, PNRC2, SWAP70, MEAF6, CHCHD6, MSN, COMMD10, RNF167, ACTN4, EEF2, ARPC3, SNRNP200, PDAP1, SUPT20H, SHISA5, RBM33, BCL2L1, PM20D2, NVL, AGTRAP, TRIM44, CAVIN1, IFI27, GPR34, PWWP3A, HMGB2, RAB37, MED4, PKP4, CDC42SE2, NAAA, CNBP, IK, LDHA, PIH1D1, SAR1A, NDUFAF3, FADS1, RNPC3, WWOX, WWC3, BEX2, TMF1, SMARCB1, NCOA7, DDIT4, TAF1, LRP4, AHSA1, DOCK10, MCPH1, METAP2, CLUH, YTHDC1, DUSP4, AP1M1, UBE2B, GPR141, RTTN, CCDC124, ETV6, DTNBP1, KDM4C, FKBP2, UBR2, DDX5, ANKS6, USP9X, SEMA4D, CSNK1G2, KGD4, PAG1, B2M, SPG11, CZIB, HCFC1R1, SLC39A11, LARP7, ATR, MTHFD1L, PLAAT3, CEP170, MFSD6, TPM3, CTTNBP2, GIT2, ITGAV, DENND5A, MAPRE1, ATF4, TP53BP2, PCYOX1, TLE3, CLK1, TNFAIP3, BBX, SSH3, PFKFB3, CTNNA1, LMBRD1, SLC66A2, JADE2, RSRC2, NBEA, BHLHE40, HP1BP3, STARD7, PODXL, NPHP3, FMN1, ZNF618, BAG4, RABEP2, PRRC2C, CFDP1, NIPBL, IKZF1, SPECC1L, FGFR1, ZNF235, ZC3H7A, EVI5, P4HB, EWSR1, AKAP8, EIF1B, PBRM1, NEMF, NDUFA1, ARHGAP1, CAND1, DCBLD2, RASSF5, CD200R1, ARHGAP32, MTIF2, KMT2E, BAZ1A, ZC3H13, SLC2A6, UQCRB, VAPB, TUBB, DST, EIF4B, CD47, EPSTI1, HYPK, MXI1, CELF1, SRSF2, SKIC3, TBC1D9B, EIF4ENIF1, ZNF83, REEP5, PTP4A1, SSH2, ANKDD1B, STRN3, RGS2, FOCAD, RSBN1, DOP1A, SDCBP, MRTFA, MAGI3, RECK, RGS6, NUMA1, SLC36A1, PLEC, GTF2I, ZCCHC7, TRH, TMEM33, FDFT1, THOC2, GPAT3, PATJ, PANK3, SF3B3, TSC22D3, TGOLN2, DIS3L2, CCDC82, VDAC2, NCOA3, UTRN, LDLR, MATR3, TRAF7, GSPT1, RELB, GOLGA5, HOOK3, LIMK2, KAT5, PHF2, MAPK6, BRIX1, ATP2A2

Column: ppat.1012456.s002.xlsx-Neutrophils_2dpi-Unnamed_0
Genes (580): IFIT3, CWC15, IFI16, TIMP1, SLC40A1, XRN1, CHORDC1, HERC6, MRPS18A, SHROOM4, TOR1B, CALCOCO2, BLZF1, MX2, MRC1, APOBEC3A, HPSE, LHFPL2, TUT7, PRPF3, KLHL26, SLC7A7, TLR3, DTX3L, SDC3, ASRGL1, PSMD3, CXCL8, CD14, UBE2L6, ARL2BP, MX1, STX11, SOCS1, RAB11FIP1, SLC16A10, SORL1, ARMCX1, SGPL1, FN1, PARP15, DPYD, BMPR2, TREML2, S100A9, BLNK, TFEC, RRBP1, SPTLC2, IFI44L, MARCO, CPM, FCN1, DAB2, CXCL9, GRIPAP1, LILRA1, AP1S2, NSRP1, SSR3, BST2, CD300A, SLC39A8, MED10, MPG, TRIM25, MVB12B, PLAAT3, RGS2, RETN, ETV7, AARS1, ODC1, ITGAV, RGL1, GIMAP8, DRAM1, MOV10, QKI, GRN, CCT3, COX5B, PARP9, CXCL11, SCN1B, SLC8A1, SLC25A37, DENND1B, AGPAT3, JAML, TFPI2, RILPL2, TRIM5, CMPK2, ANKFY1, CDKN1A, ATF4, SULF2, SDCCAG8, DRAP1, RSAD2, CASP1, SRGAP2, DNPEP, MTHFD1L, ABTB3, PSMB10, IL7R, ITGAL, NDUFB4, DNAJA1, KMO, CCL5, FPR3, NT5C3A, CD82, LTBR, LAT2, FGD2, ALCAM, RAB39A, IL4I1, ANPEP, VEZF1, STX17, ALOX5, SLC2A3, FABP5, CD86, RAB44, NAAA, KCNH7, ITGA5, PPP2R2A, XPO1, ARHGAP27, KCTD14, SMARCA5, PLAC8, IL27, FBXO6, PLXNB2, GTF2H5, RTCB, MOCOS, TMEM179B, LRRK1, BAK1, SCIN, HARS1, UNC93B1, CD163, IL1R2, NR4A1, GAB2, MFSD1, GRAMD1A, SIGLEC5, PHF11, POLE4, CCL8, IFI44, ELF4, IL1RAP, AZU1, ME2, AKAP13, SLFN13, HNRNPDL, GPR34, SCAPER, EZR, LSM2, G0S2, CXCL10, CD68, GCH1, GBP3, SEPTIN6, ABHD6, GPR141, RNASEH2B, C1QC, SNX6, SMU1, TMBIM6, PAG1, PTAFR, ADAM28, SP100, SORT1, PSMB5, HSF1, SH3BP1, CNP, HSPH1, FMNL3, ADCY7, C5AR1, ANKRD22, STAT2, IFIT2, DYNLL1, SCIMP, OAS1, SAMHD1, RBX1, FNBP1, CARD19, SNX10, SUMO1, MRPL49, DNASE2, CAVIN3, PSMA5, PTK2B, ANKIB1, EXT1, CNDP1, ROGDI, SCARB2, DHX58, ISG20, CAPG, STYXL1, KCNMA1, ATP6V1B2, TIPARP, NEURL3, VAMP8, XAF1, TMEM14A, GOLGA4, COXFA4, FUT8, MED17, SLC3A2, ACP5, RAB8A, PSMD11, CRLF3, ST13, LAP3, MT2A, SNRPA1, ABI3, FABP4, PNP, PPARG, VAMP5, SYN2, STAT1, INSIG1, ASCL2, CXCL3, FOSL2, PRSS55, DOCK8, ZFYVE26, TGFBR1, SIGLEC1, SEPTIN11, SIPA1, IRF5, NIBAN1, CXCL13, EIF2S2, DNMT1, MMP9, TMEM255A, SLFN5, SRC, PSMA2, C3, LIPA, CD38, MOB4, CHMP5, ARL8A, PPM1J, GNG2, FRY, HSBP1, ACAD10, SMIM29, IFIT5, RBCK1, TRPM2, ARHGEF10L, MYCBP2, DDX60, MPEG1, IGFBP7, CYSTM1, CASP12, IFI35, CDA, WSB1, S100P, APOBEC3H, CNIH4, EPSTI1, MVP, PRDM14, RNF38, DHRS9, TRANK1, KCNMB1, RNF135, NMI, NUMA1, CIRSR, CD34, RESF1, SEM1, ATOX1, PSME2, NAGK, IFIT1, AGK, TMEM123, IRF9, IFI6, YWHAG, HSPD1, STAP1, RABGAP1L, IFNGR2, SVBP, FBXO7, DYNLT1, EMP3, PML, NUCKS1, HMOX1, ADA, PSMB2, PSMA6, SHFL, LILRB4, ZFP36L1, TRAFD1, RIN2, CD81, GIMAP4, TRIM44, IFI27, OPTN, VOPP1, PLEKHO1, MRFAP1, NCOA2, DMAP1, CREB5, CKLF, CHI3L1, LITAF, BATF2, PSMF1, H1-10, HSH2D, GPNMB, FYB1, CLEC7A, SERPING1, EHD4, UBQLN1, TPD52L2, PARP14, PSTPIP2, MRPL40, NAPA, APOBEC3D, LGALS3BP, CD300E, NDRG1, ALOX5AP, PSME1, TNFSF10, TUBA1C, MBP, TSPAN33, RNF213, SASH1, ZNFX1, RASGEF1B, CD9, PTPRA, SAMD4A, NUB1, CASP5, MPZL1, ENY2, DDIT3, HTR7, CD36, IDO1, SLC24A3, RNASE6, IL18BP, TMEM268, ATP6V0A1, ADAMDEC1, C1GALT1, ST3GAL5, NHERF1, IRF7, CUL1, GPR132, CCR1, PFKP, MLKL, HELZ2, TMEM51, SLC38A5, GLRX, PSMB6, CSK, DSE, ALDH3A2, OAS2, ZBP1, TREX1, HIRA, GSDMD, PSMB8, JAK2, PI4K2B, PSMA4, SNX2, FAM107B, TMEM60, ADAR, ISG15, PHLDA2, IL10RA, ADAP2, CALM3, SEMA4D, GRB2, TREM1, PHACTR1, EIF2AK2, PARVG, APOL6, PTGS2, LTA4H, USP48, MEF2A, PLA2G4C, OGFR, NR1H3, MT1E, ZC3HAV1, MTDH, CEP170, CSF2RB, TNFSF13B, ST8SIA4, AIM2, PDSS1, GNB4, HMGA1, LIG1, BCL2L14, ACTN1, CD164, IGFBP4, ERO1A, CASP4, SQSTM1, CISD2, SMG7, PPP4R2, RNF114, DDX60L, DEK, RIGI, MARCKSL1, RIPOR2, RIPK2, HERC5, TRPC4AP, SP140, DNASE2B, PSMB9, PGD, ZDHHC14, XPNPEP1, PARP12, DOCK5, HMGN4, PSMB1, COMT, S100A8, KLF6, TNIP2, TMEM128, UVRAG, SERTAD1, TNK2, ANXA1, CITED2, TRIM14, PSMC5, FAM162A, PLEK, ARSA, CLEC2B, ATP13A1, TCF4, ATP10A, ETV6, SGK1, SEC31A, LY86, GIMAP7, CD83, SARS1, C1QB, CD47, NCOA7, PLAU, NCBP2, PLD3, FMNL2, USP36, LAMP1, SAMD9, NDUFV3, CCL18, SEC61A1, TOR1AIP1, GBP7, NAP1L4, EHBP1L1, APOL2, ARL5A, MCUB, FAM111A, VCAN, PLAAT4, DDIT4, H2AC6, CTSH, GNS, CD300LF, NINJ1, CKB, MS4A6A, GBE1, CYBA, SPATS2L, SAMD9L, CGAS, IL15RA, CACYBP, RNF149, IL1RN, GIMAP6, CD52, CMTR1, THEMIS2, RGS10, SMCHD1, YWHAH, OASL, ACSL5, CIAO2B, CPVL, CAMP, OLR1, TRAPPC2L, CBR1, RRAGD, OAS3, MPP1, UTRN, LAIR1, GIMAP2

Column: ppat.1012456.s002.xlsx-Neutrophils_NX-Unnamed_0
Genes (269): CIMAP1B, SIGLEC1, APOL6, CEACAM5, ARL2, PTPRE, RNASE6, COQ2, GPNMB, CD14, SELENOF, TREM2, DSE, ANKRD22, MGST3, STAT1, TMEM176B, ACSL5, CPT1A, FNBP1, PLGRKT, PML, PSMF1, LMAN2, MPP1, IRF1, CXCL11, CNPY3, IL15RA, ACAA2, NUB1, PLAAT3, CLEC4E, PHACTR1, PSMB1, CASP12, IDH1, ADA2, FCGR1A, SELL, TNFRSF21, HERC5, IGFBP4, NDUFS7, CYBB, FUCA1, IFI27, SAMSN1, CTSZ, DNMT1, ABHD12, FGD2, HOPX, SYNGR2, NAGA, ADAMDEC1, SLFN5, PRDX6, FPR3, GPX1, KCTD14, ARRB1, COMT, CLEC2B, FMNL2, SLAMF8, MSR1, SCARB2, ETFB, FOSL2, G0S2, TMEM219, APOC1, IRF7, LTA4H, STAT2, RPN1, MPEG1, SUCNR1, PSMA6, IRF5, ISG15, SAMHD1, COXFA4L3, FYB1, XAF1, TXNRD1, BST2, CREG1, KYNU, TMEM51, SOCS1, CXCL10, LAIR1, TNIP1, MX2, GRB2, GLMP, PEBP1, STING1, LAMP1, TIMP1, TAPBPL, GIMAP4, RIPOR2, SNX1, RNASEH2B, DDRGK1, RGS10, GPX4, UQCRQ, IL1R2, TNF, RBX1, AKR1A1, IGSF6, MVP, TUBB, ETHE1, SPATS2L, AGK, PSME1, SERPING1, RNF213, GBP3, PSMB10, COXFA4, S100A9, UBE2L6, VEGFA, LGALS3BP, CUL1, VMO1, DNPEP, PSME2, PSMA3, CD47, PSMB9, SMPDL3A, IFIT2, ALOX5AP, IL18BP, ABCG1, LRP1, MRC1, CD300LF, TMEM59L, FAM89A, TMEM14B, SLC7A7, LIG1, TNFSF10, TNFSF13B, AP2S1, PTGS2, SCPEP1, MAP4, TPP1, PLXDC2, SLIRP, DYNLT1, ACP5, LAP3, PRPF31, IFI44, PECAM1, CD81, MMP9, ANXA1, PNP, CNDP1, RAB8A, SATB1, SAMD4A, TNFSF12, CNIH4, EBPL, RNF114, NDUFB10, CLEC12A, ALDH1A1, AGTRAP, SLC15A4, VAMP5, CYB5A, CTSC, MRAS, OASL, IKBIP, ADAP2, EPSTI1, CD4, CAPG, IFIT1, OAS2, PID1, TSPAN4, KCNQ1, APOL2, CTSB, SGK1, MESD, MXD1, CD68, PLAC8, CAT, NAAA, OSM, IFI44L, JAK2, UCP2, IRF8, MX1, NDUFC2, MS4A7, DSTN, MS4A6A, CRIP1, PLAAT4, MYOF, PFDN2, AZU1, UNC93B1, GBP7, CXCL8, SHTN1, CCL2, STYXL1, CD300A, CCL8, FN1, PRMT2, HSBP1, LILRA3, MTDH, SLC38A1, RMDN3, HMGB1, NDUFA12, GNS, IL1RN, TUT7, ATOX1, SLC2A5, INSIG1, OAS1, PSMA5, PLD3, GCH1, SLCO2B1, MBNL1, RPN2, SLC47A1, PSMB8, CTSD, HNMT, IFI6, DNASE2, SPAG9, C3, S100A8, CXCL9, DCTN3, HEXB, MARCHF2, SDC3, CD163, ATP5IF1, APOE

Column: ppat.1012456.s002.xlsx-pDC_2dpi-Unnamed_0
Genes (213): APOL2, APOL6, ST14, CD52, IFI27, SP110, HTT, SHFL, ARID5A, MS4A6A, FUT7, HERC5, DDX60, ACAD10, ARMCX1, UBE2L6, LGALS3, SEPTIN6, NAPSA, HIVEP3, PSMA2, CFLAR, DNAJC3, SCT, ADAR, PML, NUB1, PPP2R2A, CSF2RB, SMG7, KCNH7, ACKR3, ISG20, SP100, CFP, PAG1, STAP1, PSMB9, SEL1L3, CGAS, SPATS2L, COQ2, BST2, TNFSF10, OAS3, PARP14, VMO1, IFI16, SVIP, DTX3L, SCAPER, GBP3, XAF1, APOC1, MRPL40, WDR13, DYNLL1, TENT5C, EPS8, TRIM14, OAS2, TRIM5, ATP5F1B, NIBAN1, CDKN1A, KARS1, EXT1, RMDN3, SUCNR1, PARP12, CASP1, PHF11, KLF6, YIF1B, ARHGAP5, OASL, ATF5, RILPL2, CHMP5, PLAAT4, RAB5C, HM13, S100A4, ALOX5AP, SRGN, PFKL, CIB2, LAP3, BBX, CXCR4, LTA4H, BIRC3, IFIT5, MT2A, SEC11C, PMAIP1, PI4K2B, VDAC3, MICB, TNFSF13B, FCHSD2, IGFBP7, PIM3, CIMAP1B, NDUFV2, SAMD9L, RPAP2, PSME2, OAS1, IFI6, DDX60L, MX1, HSP90AA1, RIGI, FBXO6, AIF1, PPP1R14A, LSM2, CD38, XPNPEP1, LANCL2, COPS8, IGFBP4, HSPA5, TNNI2, ODC1, STAMBPL1, IRF1, NLRP1, ADRB3, SLC2A8, CCR2, DHX58, CCR3, RNF213, EIF2AK2, FGR, OPTN, XRN1, IL7R, ITGA4, FGFR1, STAT2, SOCS3, APOBEC3H, NT5C3A, ERH, IFI44L, EHD4, PTCRA, ZNFX1, FYB1, RFLNB, UNC119, PSMB8, ISG15, SIGLEC6, UQCRC1, MILR1, EIF5, SDC3, CYP27A1, IFIT1, IFIT2, RETN, ZYX, STAT1, LYN, MX2, SLFN5, DEK, NRM, IL18BP, MAP2K6, PARP9, IFI44, JCHAIN, PDE1A, DNAJC19, TMC4, HSH2D, AIM2, BICD2, YPEL3, HERC6, IL15RA, VOPP1, TEX261, NAPA, DDX39A, FGD2, DNAJA1, HMOX1, SCLT1, SETX, SLC7A5, CMPK2, PSMB10, CYRIA, IFIT3, FHL3, CNP, EPSTI1, NFKB1, PSMF1, PROS1, MTUS1, APOBEC3D, MED17, SMC6, NMI, PSMA3, MVP

Column: ppat.1012456.s002.xlsx-pDC_NX-Unnamed_0
Genes (318): S100A4, CARD11, TBCC, H1-10, TENT5C, TAF5L, PNKP, IFI27, TEX264, MZB1, SLC46A3, DSC3, FBXO6, COX7A1, CPQ, GLIPR1L2, ANXA5, DCXR, ZNF687, PTGER4, AXL, VPS28, DDT, EEF2K, FYB1, SERPINA1, CXCR3, CD44, NAPA, IER3, EIF2B3, SDHC, CNBP, AHNAK, SYK, CD68, MX1, GGA2, PRNP, ARHGEF3, IPO7, MRPS9, LRRK1, KCNH7, NXF1, FBH1, DHRS7, CD300LF, BDH2, MRPS6, ELOF1, PSMB9, SOCS3, ARHGAP32, MVD, RETN, CPT1A, UBE2K, HYOU1, LRRK2, IRAK4, ZNF514, CCL18, PEPD, TRAF3, SSH3, SNX15, FOS, CERS5, MIGA1, BCL3, ARHGAP6, KRIT1, C1QBP, PI4K2B, GLB1, IRF1, CDK14, TSNAX, TOM1L2, A4GALT, LYZ, SINHCAF, COMMD10, CDKN1A, PPARG, CCDC66, CSPP1, RAPGEF1, IL18R1, TREX1, ENO1, MARK3, TUBB6, FABP5, GPR171, CTU1, TUBA1A, S100A10, SYN2, CFD, ZMYND11, LYAR, CXCL16, ERICH1, ISG15, NUP62, ABCG1, ZHX1, MTIF3, HAGH, ATP6V1D, IKZF2, PLD4, PDLIM1, RNF115, MRPS25, APOE, GSTZ1, SMG5, MAP3K5, HCK, VMAC, LTA4H, COPS6, FABP4, SLFN5, CTSA, ZYX, MIIP, NDUFA9, ZNF326, LTV1, DDX27, TSC22D3, MS4A6A, UHMK1, TSPAN13, SMYD2, CHI3L1, MSI2, TREM1, ENSA, LAGE3, PPME1, PWWP2A, IFRD1, RASGEF1B, TMEM86A, IL10RA, INSIG1, KDM2B, IFI44L, B4GALT1, TESK2, PLAU, RDH11, CEPT1, ACADM, STK3, GPR65, NTPCR, XPO7, GPCPD1, EBNA1BP2, VCF1, SPI1, VEGFB, GAS7, RFLNB, HP1BP3, ARL2, ZMPSTE24, MEF2A, CEP192, CD14, CIAO1, SERP1, SERINC2, NXPE3, DEK, CST7, INSM1, ABLIM1, ABHD2, PRPS2, DCTPP1, NDUFAF3, PRAG1, FGFR1OP2, GADD45B, TMX1, RGCC, LENG1, PBXIP1, TMEM38B, TMEM268, ADSS1, IL7R, LXN, CIB2, TSPAN3, VAMP3, SP110, OTULINL, SPSB3, LRCH3, ZNF92, CYP27A1, ADRB3, HPS3, CDKN1C, YWHAH, GLUL, BCL7C, RBM4B, MS4A7, SOCS1, VPS13B, KLRF2, TRIM25, NDUFA8, GLIPR2, PDCD7, SRC, PLEKHM1, LRRC26, CD9, DNAJA1, PRELID1, CAMP, PLXDC2, MAK16, COA6, ASF1A, KLF10, MKKS, NAGA, POLR2D, ANXA4, LY86, SUMF1, H2BC18, GOLGA7, NMT1, MRPS18A, MAPKAPK2, MARCO, CXCR4, PYGL, FCHSD2, RUBCNL, PIK3CD, SNRPD1, APOL2, FN1, MRC1, RILPL2, MAP2K6, GALNT2, FNDC3A, TMEM132A, HSH2D, SMS, RETREG2, SCAMP2, IL2RG, BOD1L1, LIMD1, NUDT5, LAP3, AGFG1, GOLIM4, TTC14, NFKBIA, LRP1, TRAF4, FGR, CSRNP1, TFE3, DLG1, DGUOK, PARP6, KIFBP, SWAP70, PPP1R14A, TRIM28, AKR1B1, NOP14, HIVEP1, ADAM19, CDYL, PAG1, CD36, COQ8A, CIB1, MS4A6E, APOC1, SETD2, STAP1, DDX60L, THAP7, FAM162A, GLS, TM9SF3, SNRPB2, CD151, YTHDC1, TSPYL1, PLAAT4, RARRES1, SSBP1, PRDX1, CEBPG, FOXN3, NAPSA, MBOAT7, PDCD6IP

Column: ppat.1012456.s002.xlsx-T_NK_cells_2dpi-Unnamed_0
Genes (120): PHF11, STAT1, ISG15, HELZ2, DTX3L, HERC5, RARRES1, HOPX, PSME2, IFIT5, PSMF1, STAT2, IFI44L, CXCR6, XAF1, NMI, NAPA, DDX60L, FBXO6, IFI6, SIGLEC1, PSMB10, SLC25A37, FOS, UNC93B1, SP110, PLAC8, SMCHD1, BST2, XRN1, SHFL, YPEL3, EPSTI1, TMEM123, SP100, TRIM5, IL1RN, IFIT2, IRF9, TRIM22, UBE2L6, LAP3, ADAR, APOBEC3A, PSMB8, CD164, KCNH7, ZNFX1, APOL6, S100A4, N4BP1, LGALS3BP, IDO1, TRANK1, MOV10, CASP1, ISG20, SAMD9, SLFN5, RSAD2, DHRS7, IFI27, OAS1, IFIT1, ABLIM1, SP140, CMPK2, GBP3, MX2, CGAS, DSE, IRF7, PSMB9, PARP14, PML, NLRC5, CLEC2B, PARP12, PLAAT3, EIF2AK2, HIF1A, APOL2, OAS3, CIMAP1B, MT2A, RNF213, SSH2, TNFSF10, TNFAIP3, IFI35, CXCL10, TNFSF13B, PLA2G4C, CD38, GBP7, IL15RA, MX1, JAK2, OASL, RIGI, SAMD9L, IFI44, SLC38A5, PLAAT4, CFLAR, SPATS2L, TRIM25, NFKBIA, HSH2D, OAS2, DDX60, CD52, GIMAP4, PI4K2B, DHX58, NUCKS1, FMNL2, HERC6, NT5C3A, IFIT3

Column: ppat.1012456.s002.xlsx-T_NK_cells_NX-Unnamed_0
Genes (193): LYN, APOC2, C5AR1, HCK, ASAH1, SGK1, APLP2, CPQ, NAAA, ANXA4, LILRA3, CXCL16, PLTP, BTG2, TGFBI, IL13RA1, RMDN3, ITGAX, ARHGAP32, CTSS, LYZ, MMP14, ARRB1, HEXB, SLCO2B1, CEBPB, SEPTIN11, APOC1, PSAP, FTH1, GIMAP7, FUOM, TBC1D24, LGALS3, DAB2, CD14, PRDX1, CACNB4, OLR1, CDA, RASSF4, PLXDC2, SAT1, FGR, PGD, CPM, LIPA, PLBD1, SPI1, TSPO, GZMB, QSOX1, CD83, MARCO, SDCBP, CSF1R, IFI27, GPNMB, SYK, MCEMP1, CD36, RETN, MRC1, GSAP, BRI3, MS4A7, TGM2, CLEC4A, LIMD2, CPVL, IGFBP4, CFD, CTSZ, FABP5, ABCG1, GPCPD1, RAB31, IGSF8, CCL18, COLEC12, ANPEP, PCBD1, IGSF6, TCEAL9, C1QB, PPT1, PDLIM1, ATP6AP1, CTSB, LY86, EPSTI1, SYNGR2, CD9, MGST3, SLC7A7, ARHGAP18, ADA2, FN1, NPC2, ACTN1, APP, AGTRAP, APOE, TYROBP, PLAUR, CYP27A1, GLUL, CD163, GRN, CD101, S100A6, HNMT, ISG15, NRP2, MPEG1, CLEC2D, ISG20, CD2, CST3, ICOS, NKG7, IL12RB2, LTA4H, APOL6, AIF1, AKR1B1, SLC11A1, PECAM1, LITAF, RAB32, SDC2, CHIT1, SERPINA1, ALOX5, IFI30, RNF130, C1QC, DPYD, LGMN, FCGR1A, RNASET2, RAB13, CAMP, HERPUD1, PRCP, ZAP70, NCF1, CTSH, NCF2, CYBB, ACAD10, RGCC, LMNA, RTN4, PROS1, HACD4, GPX1, CD74, LRP1, TLR2, VMO1, HMGB2, FCER1G, AQP3, FABP4, S100A8, PLAAT4, SH3BGRL, MCTP1, TPP1, ALOX5AP, ACP5, DNAJC25, CHI3L1, STAC3, RARRES1, TNFSF12, ANXA5, CD68, PPARG, FTL, CSTB, CDH1, SHTN1, PILRA, APOL2, CD63, CAPG, TREM1, VAT1, ANXA7, TUBB6, CCDC88A
